Paper: PMC4306607
Gene lists read by software from the paper's tables and supplementary files (Rummagene). Names were converted to human gene symbols, whatever the organism studied; row order is not kept.

Column: v1.xml-Table_1-Gene
Genes (5): SLC25A14, SIRT1, UCP3, UCP1, SIRT5
